Paper: PMC11299137
Gene lists read by software from the paper's tables and supplementary files (Rummagene). Names were converted to human gene symbols, whatever the organism studied; row order is not kept.

Column: am4c05181_si_001.pdf-0-S9
Genes (6): RPS16, RPS19, RPS21, RPS23, RPS25, RPS27
